Paper: PMC9444386
Gene lists read by software from the paper's tables and supplementary files (Rummagene). Names were converted to human gene symbols, whatever the organism studied; row order is not kept.

Column: JO2022-8615949.nxml--Gene
Caption: from the hub genes were consistent with those from the GSE2223 dataset (Figures 7(g)–7(l), **Table 4**  ROC validation of 6 hub genes in our glioma samples (6 normal vs. 12 glioma samples)RAB3ATYROBPSYPCAMK2AVSIG4GABRA1
Genes (9): VAMP2 CAMK2B SV2B SYP VSIG4 RAB3A GABRA1 CAMK2A TYROBP

Column: JO2022-8615949.nxml--Hub_gene
Genes (6): CAMK2A GABRA1 VSIG4 SYP RAB3A TYROBP
